Source: Rummagene, which extracts columns of genes from supplementary tables. Genes are given as human symbols even where the study used another organism, and not in the table's order.

Genes (60): CSMD1, SLC35E2B, CEP63, C3, CTNND2, C2, ARHGAP26, DIO2, DCDC2, PLEKHM1, GNPTAB, KIAA0319, KIAA0319L, DOCK4, CMIP, TWF1, ACKR2, MC5R, CYP19A1, NCAN, S100B, DRD2, TAF7, C7, ZNF804A, ZNF385D, CNTNAP2, DYM, DIO3, CCPG1, HRAS, NOP9, CD80, NEDD4L, SEMA4D, PCDH1, RCAN3, MYO5B, MRPL19, DRD4, TCF12, PDE7B, ZNF280D, PRMT2, MAB21L3, ROBO1, COMT, DGKI, RBFOX2, TDP2, FOXP2, FLNC, ARHGEF15, PCNT, GRIN2B, NDUFA2, DIP2A, DNAAF4, NAGPA, UBA7
Column: 12035_2020_1905_MOESM1_ESM.doc-0-Suppl_Table_1_Candidate_genes_for_developmental_dyslexia_or_reading_related_traits
Caption: with a neurodevelopmental origin. It is the most common learning disorder present in about 5–**1**  (DOC 697 kb)

Genes (46): NEDD4L, NAGPA, GNPTAB, MRPL19, DRD2, CEP63, CTNND2, SLC35E2B, PRMT2, PDE7B, ZNF804A, DYM, S100B, CNTNAP2, DIP2A, CMIP, FLNC, CYP19A1, RBFOX2, ZNF280D, ROBO1, HRAS, MC5R, NOP9, RCAN3, COMT, MYO5B, DGKI, TAF7, CSMD1, DCDC2, KIAA0319L, FOXP2, CCPG1, TCF12, DNAAF4, KIAA0319, PCNT, ARHGAP26, ZNF385D, NCAN, GRIN2B, PCDH1, TDP2, DRD4, DOCK4
Column: 12035_2020_1905_MOESM1_ESM.doc-0-Suppl_Table_1_Candidate_genes_for_developmental_dyslexia_or_reading_related_traits_1
Caption: with a neurodevelopmental origin. It is the most common learning disorder present in about 5–**1**  (DOC 697 kb)

Genes (46): CEP290, CEP135, BBS5, AK8, CEP83, PCARE, CEP104, ADCY3, CPAP, AHI1, CEP164, DNAAF19, ASAP1, BBS12, ARL3, BBS4, BBS7, B9D1, ARL6, CCDC28B, BBS2, CFAP100, ARF4, CEP41, CDH23, ATXN10, BBS1, ALMS1, CEP72, CLDN2, CEP89, CCDC40, CEP97, B9D2, BBS10, CBY1, C2CD3, BBS9, CFAP410, CCDC39, AK7, CEP250, ARL13B, ODAD1, CC2D2A, CFAP418
Column: 12035_2020_1905_MOESM1_ESM.doc-2-Suppl_Table_4_Syscilia_Gold_Standard_gene_list_van_Dam_et_al_2013
Caption: with a neurodevelopmental origin. It is the most common learning disorder present in about 5–**1**  (DOC 697 kb)

Genes (47): DNAI2, DNAL1, FBF1, CROCC, CCP110, DNAH10, CEP20, DRD2, DNAH6, DPYSL2, CNGA4, EXOC6B, DNAH2, DYNLT1, EXOC3, CNGB1, FAM161A, CNGA2, EXOC5, DYNC2H1, EXOC6, CRB3, FUZ, DCDC2, DRD1, DISC1, EVC2, DNAH11, DNAAF3, DRC4, DVL1, DNAH1, FLNA, IFT38, FOXJ1, CTNNB1, DNAAF2, WHRN, EXOC4, DPCD, DNAI1, DRD5, DNAAF1, EFHC1, DNAH5, DNALI1, EVC
Column: 12035_2020_1905_MOESM1_ESM.doc-2-Suppl_Table_4_Syscilia_Gold_Standard_gene_list_van_Dam_et_al_2013_3
Caption: with a neurodevelopmental origin. It is the most common learning disorder present in about 5–**1**  (DOC 697 kb)

Genes (48): MAK, KIF3C, GLI2, HSPA8, KIF3B, INPP5E, HAP1, GSK3B, IFT27, HYLS1, IFT122, DNAAF5, HTT, KIF7, HTR6, HNF1B, MCHR1, IFT20, INVS, IFT88, MAPRE1, IQCB1, HYDIN, GLIS2, IFT74, IFT140, KIF24, GLI1, KIF3A, IFT57, IFT43, LCA5, IFT52, IFT25, IFT81, GPR161, ADGRV1, KIF19, IFT80, KIF27, KIF17, DNAAF11, INTU, MAL, IFT46, GLI3, IFT172, LZTFL1
Column: 12035_2020_1905_MOESM1_ESM.doc-2-Suppl_Table_4_Syscilia_Gold_Standard_gene_list_van_Dam_et_al_2013_6
Caption: with a neurodevelopmental origin. It is the most common learning disorder present in about 5–**1**  (DOC 697 kb)

Genes (48): PCDH15, PLK1, NPHP4, MYO7A, MNS1, NEK4, NEK8, NGFR, PACRG, OCRL, PAFAH1B1, PKD1, PKHD1, NUP93, MKS1, JADE1, POC1A, SAXO6, NOTO, PARD3, PDZD7, NME5, NPHP3, MLF1, NUP214, PKD1L1, MKKS, OFD1, NME8, NEK1, ORC1, NEK2, NIN, NUP37, PCM1, PIBF1, PDE6D, NME7, PTCH1, PKD2, PARD6A, NUP62, NINL, PTPDC1, ODF2, MYO15A, NUP35, NPHP1
Column: 12035_2020_1905_MOESM1_ESM.doc-2-Unnamed_9
Caption: with a neurodevelopmental origin. It is the most common learning disorder present in about 5–**1**  (DOC 697 kb)

Genes (46): STK38L, RAB17, RSPH4A, SEPTIN7, RP1, SASS6, SUFU, SLC47A2, RP2, RANBP1, RSPH3, SPAG6, RAB11FIP3, RSPH9, SCLT1, SNX10, SPEF2, STIL, SPAG17, RILPL1, STK36, RAB23, SNAP25, RAB3IP, RAB11A, RFX3, SHH, RPGRIP1L, SDCCAG8, RILPL2, ROPN1L, RAB8A, POMK, STOML3, SMO, SPATA7, SPAG16, SSTR3, RTTN, RPGR, SSNA1, RAN, RPGRIP1, RSPH1, STX3, SPA17
Column: 12035_2020_1905_MOESM1_ESM.doc-3-Unnamed_0
Caption: with a neurodevelopmental origin. It is the most common learning disorder present in about 5–**1**  (DOC 697 kb)

Genes (47): IFT70A, TRAPPC10, TUBGCP2, TUBB2B, TTC8, TTK, TRAPPC3, TUBGCP5, TUBE1, TUBGCP3, TMEM231, TTC12, TMEM67, TTLL6, TTC21B, TRIM32, TUBB3, TEKT4, TUBA1C, TTBK2, TUBGCP4, SYNE2, TUBA1A, TMEM237, TUBGCP6, TUBA4A, TOPORS, TBC1D30, IFT56, TTC29, TUBB2A, TRIP11, TCTN1, TMEM216, TCTN2, TTLL3, TBC1D7, TPPP2, TULP1, TRAPPC9, TEKT2, IFT54, TMEM138, TCTN3, TNPO1, TEKT5, TTLL9
Column: 12035_2020_1905_MOESM1_ESM.doc-3-Unnamed_3
Caption: with a neurodevelopmental origin. It is the most common learning disorder present in about 5–**1**  (DOC 697 kb)

Genes (14): TULP3, WDPCP, DNAI4, USH2A, VHL, WDR19, VDAC3, ULK4, WDR35, DYNC2I1, USH1C, ZNF423, USH1G, XPNPEP3
Column: 12035_2020_1905_MOESM1_ESM.doc-3-Unnamed_6
Caption: with a neurodevelopmental origin. It is the most common learning disorder present in about 5–**1**  (DOC 697 kb)

Genes (10): DNAAF11, IFT22, RPGR, BLOC1S3, ID1, CFAP418, DNAAF4, SPA17, ARF4, TMEM231
Column: 12035_2020_1905_MOESM1_ESM.doc-4-Suppl_Table_5_Upregulated_Syscilia_ciliary_genes_Day_0_vs_Day_35_and_corresponding_ciliopathy_3
Caption: with a neurodevelopmental origin. It is the most common learning disorder present in about 5–**1**  (DOC 697 kb)

Paper: PMC7320047
